Paper: PMC8641187
Source: Rummagene, which extracts columns of genes from supplementary tables. Genes are given as human symbols even where the study used another organism, and not in the table's order.

Column: 12917_2021_3077_MOESM2_ESM.xlsx-gProfiler-T
Caption: identified enriched categories related with “biological process”, “human phenotype” and “molecular function” (supplementary file **2**)  Additional file 2: Table S2. Gene enrichment among regions under selection through compare the SNP data of the Iranian breeds with those of meat breeds using Fst method
Genes (127): PLEKHA3 DRC11 PAK1 POLR3G CFAP54 STK36 DYSF PTPRM NTRK2 NMUR2 CWC27 SLC25A13 EDNRB DOCK1 VSIG10 ZCCHC4 LCT NUBPL POLR3C MYCBPAP COL17A1 PPARG EDIL3 SYT10 SHC3 FAM78A BAHCC1 DOCK7 HIVEP3 ATG3 CAMKMT RNF115 CACNA2D3 RNF25 ITGA5 SGPP2 PYGL VPS13A FGD5 ANXA3 TRAK1 PIWIL2 GNA15 LYVE1 TACR1 NIN PJA2 SOAT1 ADAMTS10 ZNF3 KALRN ARFIP1 ME1 HTR4 CNKSR3 SLC34A2 HSD17B12 EOGT SNX14 RNF130 PHF3 LRCH3 MZB1 BCS1L CDKL3 FARP2 NBEA CCDC34 USH2A ECPAS TECPR2 MBTD1 MAGI1 OXR1 SMC4 PTPRQ WDR4 SOS1 PCDH15 MCM6 CSMD3 TOMM22 LMCD1 CLSTN1 KIF15 SORCS1 PCNX4 VAV1 EHBP1 SLC23A1 ADAM22 FRMPD1 FOCAD DUSP8 LRIG1 STARD9 LRP1 MERTK MDN1 LMO7 MED13L DHRS7 NAV2 TEKT3 DPP10 KCNH1 FBN3 SPATS2L MAGI2 THRB SNPH PIK3C2B TPH2 ABLIM3 R3HCC1L ACOXL TET1 UQCC1 CBY1 OOSP2 AKAP6 SYPL1 CPQ HOXA6 COL24A1 NMNAT1 HOXA5

Column: 12917_2021_3077_MOESM3_ESM.xlsx-gProfiler-T
Caption: selection. A number of genes that covers significant nucleotide diversity and FST values (Fig. **3**)  Additional file 3: Table S3. Gene enrichment among regions under selection through compare the SNP data of the Iranian breeds with those of dairy breeds using Fst method
Genes (130): MAGEF1 MED13L USP38 MRPS35 DAZL CD3D IDH3A PRSS27 RAPGEF3 ADAMTS3 AMACR TOMM22 LIPT2 ABTB3 PPP1R9A BCAS3 MAP3K5 ARHGAP26 TTBK2 ADAMTS10 MERTK PSMD14 TEX9 DROSHA SYNGAP1 ETS1 MCCC2 CELF2 TNRC6B CORIN AKAP6 SMCO2 INSIG2 PLPP4 HAL RUBCNL HIPK3 SELENON ABRA CPQ FHAD1 APBB2 CASD1 RANBP17 GLIS1 MIPOL1 GPR156 R3HCC1L DPYS CSRNP3 TMEM65 OSBPL11 LMX1A AGO3 DCC UNC5C TOR3A FZD6 VAV3 ADGRV1 CSNK1G1 SYNE2 POLR3C ITGA9 GNAQ LRCH3 FARP1 MTREX DGKB WDR26 EIF2AK3 NKTR THSD7B CDNF BNC2 PSAP NHLRC2 NPEPL1 TMEM17 WDFY2 CSNK1G2 GPC2 FSHR SVEP1 COL24A1 FYB1 CAMKMT LGI2 CCDC146 ACSBG1 CDKL1 KCNH5 TBC1D30 CDKAL1 PIK3C2B RNF115 SLC9A9 NTN4 NPAS3 RGS7 MMRN1 CACNA2D3 ADK IKZF1 TMEM163 BCAS1 GNPNAT1 UNC5D GRIN2B SPATS2L MAP4K5 MLLT1 MIEF1 USP43 PAK1 ADAMTS12 CBY1 FBXW8 TMEM8B TAAR2 BBS9 STAG3 CYP7B1 MGAT5B MYLK3 CRTC1 KALRN CLCA1 DYSF TRAK1

Column: 12917_2021_3077_MOESM5_ESM.xlsx-gProfiler-p-value
Caption: In this study we used Ovine SNP**5**  Additional file 5: Table S5. Gene enrichment among regions under selection through compare the SNP data of the Iranian breeds with those of dairy breeds using nucleotide diversity (Pi)
Genes (331): RBFOX1 ZRANB1 S100A16 DST ATXN10 GPS2 ACSM1 HOXC12 TCF7L2 NLGN1 MCM7 ROBO2 YWHAG ARFGAP3 MALSU1 MMRN1 SLC8A3 VPS41 CPED1 PLAAT1 FABP1 PDE1C DTX2 MED18 CRYGB LRRC15 ILF2 ABL2 RBM48 SLCO3A1 HECW2 DDX52 ULK4 ALCAM ELP2 PON3 PPP1R9A WDR26 S100A14 SULT1B1 PLS1 PLCB4 AP4M1 TMEM95 PDIA5 BTBD10 TNIP1 TECPR2 SMYD1 FHIP1A GMEB1 LPL S100A1 CDKL4 FAM177B JCAD PON1 TOR3A MAP4K3 GBF1 CRYGC TUBGCP2 FAM20B FSTL4 CRACR2A CTBP2 BPIFB6 MEIKIN MOCOS CYYR1 CDK6 CRYGA EIF5A HDGFL3 TMED4 NBAS ANKRD13D FRZB MFSD1 CCSER1 PRKD1 FBXW7 BICRAL PTDSS1 TDRD5 RABGGTB KLHL42 TPX2 BNC1 IRF2 PDILT GDF11 ARHGAP23 ERBB4 DDX56 AOPEP ZNF358 ARHGEF18 GPR107 UBE2U ARPP21 GRK2 PBRM1 INPP5F STRIT1 TMEM94 SPMIP2 NFKB2 SOCS7 TCF7L1 SLIT3 STK17B PURG ADCY5 RSF1 NDUFB3 CNTNAP5 RORA GPR18 UBE4B GOLM2 RPUSD2 YTHDF2 SNX25 PHYHIPL SESN2 CTNNA1 ACTR2 SCFD2 KDM3A ASIC2 MAP3K10 SPEM1 SLC27A2 S100A13 GALNT16 KLHL3 SLC25A4 NUF2 SPART KIF26B AOX1 BROX WWOX TRPM3 SCYL2 RPE65 DCC MANSC4 ATP13A3 ATP6V1G1 B3GALT1 ASNS HSPB3 RELCH ANKRD9 DTNBP1 TNK1 TDP1 PRMT8 UNC13C DIP2B USH2A MYH14 GPX3 ASPHD2 CBLN4 PEX1 FBLN1 CAMKMT SARNP RAB22A CCDC178 HYCC2 AIDA TTC9B ATRNL1 ATP5IF1 EPHA6 NR2E3 SENP1 ACAP1 UBAC2 ITGA9 TNRC6B ITGBL1 SNAPIN NMT2 SSC4D TSPAN12 MYO9A PDE4D PIK3R4 COPG2 CD63 CRYGD OAZ2 HPSE2 SYNJ2 TRPC1 POU6F2 PROCR KRTAP20-2 BCL2L1 CLUH ZDHHC3 TAF6 RFTN2 COL2A1 GSAP MLLT10 TTI1 PIEZO2 MEGF9 HNF1B ADCY2 KICS2 SEPTIN14 NLGN2 SPEM2 TMEM42 AGTPBP1 ACTR6 USP15 TEAD1 TMEM63A TMEM135 CMTR2 ZNF300 MBLAC1 OGDH GPA33 PSD PUF60 CASKIN2 FAM107B CCNF SMAD2 ACSM5 MRPS35 RAPGEF1 DCLK1 MSH4 DPP10 ZNF609 SAXO5 AKT2 AGFG1 KRTAP19-5 SLC6A1 DENND5B BPIFB3 HACE1 MBD2 CCDC32 SCARA3 CCDC146 NRBP2 BABAM2 KCTD16 KCNE3 FNBP1 DOCK4 EDC3 SORL1 WDR48 ALKAL1 KLF14 SCUBE3 ERCC8 BPGM SYNE1 NRG3 SEC11C KRTAP19-3 PPP3CA NEURL4 CTNNA3 CFAP97 OTOG ZNF511 ZNF713 PEX11G FRMD6 MOCS1 KCNA1 CLCF1 XRCC1 CELF4 PIK3CG THSD4 CPQ VPS13B ING3 BLTP1 IGF2BP3 DPP6 PLSCR3 SORCS3 OSBPL10 ARHGAP35 LY96 CCDC177 PTPN3 PAPOLG EDEM2 MARS2 FAM133B NPC1L1 RNF220 MAP2K5 SLC12A2 CUEDC2 NUDCD1 NRG1 RPRD1B CNPY4 GPHN POSTN RAPGEF4 JAKMIP1 PRKG1 FBXL15 KRT5 IMMP2L ESRRB DOCK8 KCNK9 STXBP6 ARID4B COL6A6

Column: 12917_2021_3077_MOESM5_ESM.xlsx-gProfiler-T
Genes (288): PLSCR3 TMED4 SLC25A4 ASNS FSTL4 USH2A BPIFB6 KCNE3 MCM7 KDM3A FNBP1 CRACR2A SORL1 GPHN TRPM3 OAZ2 GSAP SARNP SPART SYNJ2 GPX3 ROBO2 KIF26B PROCR STXBP6 FAM20B CCDC32 MAP3K10 MED18 DCC EIF5A MAP2K5 HSPB3 TEAD1 FBLN1 GALNT16 ABL2 MANSC4 OTOG PEX11G NPC1L1 NRBP2 CLCF1 SENP1 SNAPIN YTHDF2 GRK2 KLHL42 CYYR1 NBAS ACTR2 DTX2 MBLAC1 PDIA5 ACAP1 RAB22A RSF1 S100A1 KRT5 NUF2 STK17B PRMT8 ALCAM CCSER1 SCARA3 CBLN4 HECW2 ASPHD2 AGFG1 NLGN1 TMEM135 TTC9B SLC8A3 SCFD2 SEC11C INSIG2 KLHL3 GMEB1 BNC1 USP15 AIDA ZNF609 CRYGA TAF6 WWOX PIEZO2 UBAC2 PURG CMTR2 ING3 LRRC15 AOX1 CELF4 DPP6 KCTD16 ATXN10 MOCOS TNIP1 PLS1 MRPS35 SMYD1 RBM48 COL6A6 CCDC177 FBXW7 CDK6 PDE4D PDE1C ARFGAP3 ADCY2 PSD GPA33 MARS2 ARHGAP35 CLUH PTDSS1 PON1 SESN2 GPR18 EDC3 PON3 BLTP1 BICRAL CNPY4 JAKMIP1 CTNNA1 BPGM ELP2 SSC4D PDILT TSPAN12 ULK4 SCYL2 ITGBL1 S100A13 FRZB TDP1 TPX2 CRYGC B3GALT1 CNTNAP5 ATRNL1 AKT2 TMEM42 POSTN ZDHHC3 ACSM5 NFKB2 RFTN2 TRPC1 AGTPBP1 WDR26 KCNA1 FHIP1A DENND5B RORA SMAD2 UBE4B VPS41 ZNF358 SOCS7 TNK1 SAXO5 VPS13B ACTR6 HYCC2 SPEM1 SLC6A1 TMEM63A RAPGEF4 NLGN2 FRMD6 TMEM95 PUF60 CCDC146 DPP10 PRKG1 SLCO3A1 TECPR2 SCUBE3 TNRC6B LY96 DDX56 COL2A1 ARHGAP23 PBRM1 TDRD5 CPQ WDR48 ADCY5 SPEM2 NMT2 ATP6V1G1 IGF2BP3 S100A14 OGDH CDKL4 MYH14 XRCC1 HACE1 MALSU1 PEX1 RPUSD2 BMAL1 ZNF713 ARPP21 TUBGCP2 BABAM2 SLC12A2 ANKRD13D FAM177B BTBD10 SYNE1 DTNBP1 PRKD1 PIK3CG IRF2 CRYGB CFAP97 TCF7L2 MSH4 MMRN1 ITGA9 NR2E3 HNF1B MFSD1 DOCK8 RAPGEF1 DIP2B ERCC8 RPRD1B COPG2 PAPOLG S100A16 PLCB4 MBD2 DDX52 ERBB4 GDF11 SNX25 CPED1 PPP1R9A CAMKMT BROX MYO9A SORCS3 NUDCD1 FABP1 NDUFB3 PPP3CA CCDC178 UNC13C MAP4K3 ARID4B YWHAG SLC27A2 LPL HOXC12 TTI1 JCAD CUEDC2 ZRANB1 GPR107 MEGF9 PTPN3 RNF220 ATP13A3 RABGGTB HDGFL3 RPE65 ZNF300 BPIFB3 FAM133B ESRRB PHYHIPL CASKIN2 CCNF SLIT3 DOCK4 TOR3A SULT1B1 INPP5F EDEM2 GPS2 ACSM1 GBF1 AP4M1 MOCS1

Column: 12917_2021_3077_MOESM4_ESM.xlsx-gProfiler-p-value
Caption: “molecular function” (supplementary file 2: Table S2, supplementary file 3: Table S3, supplementary file **4**)  Additional file 4: Table S4. Gene enrichment among regions under selection through compare the SNP data of the Iranian breeds with those of meat breeds using nucleotide diversity (Pi)
Genes (383): NOD1 RBM18 PMP22 RAD23B DGKD PBXIP1 CYB5A COPA CNPY3 MSH4 GPATCH4 PUM1 NBEA SLC52A3 POLR1C GMEB1 COL21A1 KIAA0753 CSMD1 SMAP2 TIPE3 ECI1 KIF26A MEX3B RXYLT1 PTCRA RAC1 TMEM43 CALN1 SDC3 HEATR3 PRADC1 SLC22A8 LDLRAD2 GOT1L1 ZNF704 LPO BABAM2 COL25A1 SAG PCSK5 EHBP1 TRAPPC10 PPDPFL CHCHD4 SCAP TMEM69 GALNT7 GALNT18 PLEKHH2 POMT2 LDAH THRB VPS13A R3HDM1 LYPD6B CAMKMT FOXRED2 COG2 ATP8A2 UQCC1 VPS37C APP YIPF3 TGFBR3 DYSF B3GALNT2 BRICD5 CDH23 PAPOLG KDM3A TEKT3 POU2F1 STX3 VKORC1L1 LATS2 HIPK1 MROH9 LYSMD4 SEC11C DENND1A SLC35H1 DOK1 CASQ1 SLC22A6 MANSC4 SACK1C GULP1 FRAS1 PTPN3 GNMT ANKFY1 ATRNL1 MRPS35 EDNRB CDH22 MBLAC1 GBF1 PDE3B ETS1 SMYD5 M1AP PPARG GNG8 ZNF454 KDM4C ARHGAP29 RABGGTB VOPP1 LRRC73 TMED8 DOCK1 CTNNA1 RBKS RBP2 DSCAML1 GRAMD1B C18orf63 ATG16L1 TUBGCP2 UBASH3B PYGO2 PNLIPRP2 SNX25 GLRA3 PARD3B LRRC7 IRF2 KIFC3 DRC7 HSPG2 DSCAM CYTH3 NFKB2 PCDH15 MCM7 B4GALT2 GABRG2 CALD1 GOT2 FMNL1 FABP6 TAF6 SLC25A4 FBXO8 GNG4 MOCS1 COL1A1 CFAP97 IQGAP3 ABL1 CNEP1R1 CABLES2 DIP2B ATOX1 MYLK SLC24A3 CDK6 TLK2 IPO13 CNNM2 DCC GLIS1 FRZB TSPAN14 NRXN1 ZNF354C SHC1 ZNF180 DPP6 CEP85L CSMD2 PPFIBP1 UBE4A SPAG16 DAGLB NOTO NT5C3A SHD TARS1 EIF3D NEGR1 PDE10A AOX1 NCSTN MYPN HNRNPM PPP1R9A THEMIS LIN7C ZNF200 TRARG1 ARHGAP24 WNT11 PDE4B NGF KMT5A OPCML MRLN LHX2 SH2D4B CEACAM20 PDE1B SOCS6 ABLIM2 SUGT1 FBN2 PCSK2 SRBD1 ABCC10 ELMO2 TSHZ2 CCDC6 BPI LAMA2 AGBL1 WNT7A TGFBR1 CKAP2L RPS6KA5 SMAD2 HTT ADGRG3 MRC2 MYH14 NT5C2 FBXL15 ATP6V1G1 RFC5 NCKAP1L PTGIR PEX19 MAS1 ACSM1 NMBR TJAP1 TRNAU1AP ITPRID2 KATNB1 AGT ABCA4 SIL1 MAP3K14 CYP2D6 EPHA6 ERBB4 PRKN IL1A ZBTB7C RPS21 BHLHA9 CD3G MAPT YJU2 CALM2 GSTZ1 HECW2 CNTN6 CNMD XPO5 PRKD1 GFOD1 AP4M1 NUF2 SEL1L3 E4F1 CNTNAP5 FSD1 UBE2D2 IGF2BP3 STK17B MPND HOXC12 DYNC2LI1 RAB42 CACHD1 SMCHD1 PSD TET1 ARPC1B FSTL5 PAIP2B PMVK PEX6 EPHX3 LCT USP6NL MALSU1 ABCA3 PTK7 RTTN MYL4 ZNF511 RAD51C DPH2 FAM110A MAX BLCAP KPNA3 CYP2R1 SCUBE3 CUEDC2 CEP170 ST3GAL3 TSPOAP1 DPP10 PARVB RYBP LRMDA NLGN1 XPO4 CCDC177 PGP NAXE NNAT ZFP69 WSB2 PTPN23 KALRN ABCD3 GRM6 NOTCH3 DLK2 LRBA B3GNT7 CCNJL OLFML3 LOXL3 DNASE1L2 ANK2 EIF6 TRAF6 ITGBL1 SNRNP35 BFSP1 ADAMTS12 NDUFA6 OXR1 SRGAP1 TXN2 MMP24 CCNF TES ELF1 ATP6V0B CYB5D2 SLC6A9 NPHP4 LBP KLF12 CACNG2 PNLDC1 KLHL42 PPM1E SPATA6 ASPG HDAC9 CNPY4 PRR5L LANCL2 KDELR2 SNX29 CKS1B NBAS STAP2 DZIP3 RBBP8NL THSD7B DMTF1 MPO KLHL27 LGR4 SDK1 SYNE1 OSTC CNTLN SMYD3 TPM1 MRRF KSR2 RILPL2 CCDC24 USH2A

Column: 12917_2021_3077_MOESM4_ESM.xlsx-gProfiler-T
Genes (343): NFKB2 TSHZ2 DLK2 ARPC1B BABAM2 ACSM1 TLK2 DRC7 CYB5D2 USP6NL PGP TPM1 PDE10A HOXC12 GBF1 PTPN3 CSMD2 KALRN STAP2 GFOD1 SLC22A6 PCSK5 GALNT7 RPS6KA5 EHBP1 DPH2 PRADC1 CD3G SHC1 PAIP2B SRBD1 MAS1 SRGAP1 CYP2R1 WSB2 CEP170 NT5C2 MAX KDM3A DOK1 ADAMTS12 PDE4B TMED8 SLC52A3 LDLRAD2 GLRA3 CFAP97 IRF2 THRB CKAP2L SLC25A4 ABCA3 CNTN6 AOX1 ATP6V1G1 PRR5L PAPOLG CEACAM20 GULP1 DSCAM LRMDA LDAH MBLAC1 ABCD3 VPS13A SEL1L3 CACHD1 SMCHD1 PLEKHH2 ARHGAP29 MROH9 LAMA2 SMAD2 TSPAN14 ERBB4 ATOX1 DYSF SACK1C DIP2B M1AP ZNF704 RBM18 PTK7 POLR1C FAM110A SAG XPO4 TAF6 MMP24 COG2 IPO13 PEX19 RBKS PMVK MRC2 PUM1 B3GNT7 TGFBR1 ATP6V0B SPATA6 RAB42 RAD23B MYL4 DNASE1L2 FBN2 MOCS1 LHX2 NGF LBP MPO SMYD5 CUEDC2 TIPE3 NOTO TEKT3 ABCA4 ANKFY1 MPND EDNRB PPFIBP1 POMT2 GPATCH4 GALNT18 TET1 KLF12 GRM6 DYNC2LI1 KIFC3 EPHX3 EIF6 CTNNA1 ZNF200 AGT CASQ1 PCSK2 TGFBR3 MYLK RFC5 LOXL3 ABL1 ST3GAL3 SLC22A8 KDM4C RAC1 PEX6 RILPL2 SMAP2 LYPD6B MANSC4 ADGRG3 PNLDC1 CNPY3 CCDC177 CNTLN BRICD5 NMBR TUBGCP2 KDELR2 RAD51C NUF2 CDH22 KATNB1 COL25A1 RPS21 CALN1 SH2D4B MYH14 ELMO2 LRRC73 CYTH3 ZNF354C GNG8 PTCRA RABGGTB MAPT CCNJL POU2F1 PARD3B TARS1 IL1A PDE1B MSH4 NCKAP1L DZIP3 SNX25 TES DPP10 FRAS1 GNMT NT5C3A SLC24A3 CNEP1R1 CDK6 HSPG2 CEP85L LGR4 DMTF1 LRBA ATRNL1 NRXN1 COPA DOCK1 YIPF3 IQGAP3 TRAF6 TXN2 SYNE1 OLFML3 ABLIM2 WNT7A DSCAML1 ATG16L1 MYPN USH2A ARHGAP24 AGBL1 UQCC1 COL1A1 BPI GLIS1 HNRNPM LIN7C KLHL42 NLGN1 RBP2 GOT2 SCAP VPS37C OSTC ZFP69 MCM7 MAP3K14 NBAS ZNF180 ABCC10 FOXRED2 DGKD R3HDM1 GNG4 MRPS35 CHCHD4 ECI1 STK17B HECW2 PMP22 SCUBE3 NDUFA6 PPARG NBEA AP4M1 PRKD1 TMEM69 ITGBL1 LPO FMNL1 PSD CCNF LRRC7 BFSP1 UBASH3B ANK2 GRAMD1B PDE3B DCC GABRG2 GOT1L1 ETS1 SHD KSR2 LCT FSD1 LATS2 TSPOAP1 CALD1 RYBP SDK1 PPM1E DPP6 CAMKMT MRRF ZNF454 CNPY4 DAGLB VOPP1 IGF2BP3 NCSTN SUGT1 STX3 B3GALNT2 CNMD RBBP8NL KLHL27 SIL1 CABLES2 OXR1 ELF1 LANCL2 COL21A1 CKS1B THSD7B B4GALT2 FABP6 MALSU1 HTT XPO5 KIAA0753 PBXIP1 FRZB CACNG2 E4F1 SNRNP35 CNNM2 GMEB1 PNLIPRP2 HEATR3 BLCAP PARVB INSIG2 KPNA3 FBXO8 EIF3D THEMIS CSMD1 NOTCH3 PPP1R9A OPCML HDAC9 CCDC6 APP NAXE TRNAU1AP CNTNAP5 GSTZ1 NOD1 WNT11 SLC35H1 CYB5A ZBTB7C HIPK1 UBE4A KMT5A SEC11C ATP8A2
